Paper: PMC6445143
Gene lists read by software from the paper's tables and supplementary files (Rummagene). Names were converted to human gene symbols, whatever the organism studied; row order is not kept.

Column: 41598_2019_Article_41132.nxml--Gene
Caption: in F5 and 6 mm follicles highlighted 10 genes involved in TGF-beta signaling pathway (gga0**4**)  The FPKM value of transcripts identified in TGF-beta signalingSignaling moleculesAMHTGFB2TGFB3INHAINHBAINHBBFSTBMP2BMP4BMP6Receptors and their interacting proteinsBMPR-IIDCNTranscription factors and intracellular regulatorsSMAD1SMAD2SMAD3SMAD5SMAD6SMAD7aSMAD9ID1ID2ID3MYCRBL1SMURF1ZFYVE9
Genes (12): CYP1B1, ID3, CYP51A1, ID1, LHCGR, GAPDH, SMAD5, WNT4, ID2, INHBB, CYP11A1, SMAD3

Column: 41598_2019_Article_41132.nxml--Gene_Name
Genes (25): BMPR2, AMH, SMAD1, SMAD5, SMAD2, TGFB3, INHBA, SMAD9, BMP2, TGFB2, SMURF1, SMAD6, FST, INHA, INHBB, BMP6, ID1, BMP4, ID2, DCN, SMAD3, ID3, ZFYVE9, RBL1, MYC
